Paper: PMC11598884
Gene lists read by software from the paper's tables and supplementary files (Rummagene). Names were converted to human gene symbols, whatever the organism studied; row order is not kept.

Column: vetsci-11-00531.nxml-Table_3-Gene
Genes (10): ABCB1, ATP1B1, ATP1B3, DNAJA1, IREB2, ISCA1, ITGA1, MT-CO1, MT-CO3, NFIA
